Gene lists read by software from the paper's tables and supplementary files (Rummagene). Names were converted to human gene symbols, whatever the organism studied; row order is not kept.

Genes (833): ABCC6, ABI1, ABL1, ABL2, ACKR3, ACSL3, ACSL6, ACVR1, AFDN, AFF1, AFF3, AFF4, AIP, AKAP9, AKT1, AKT2, AKT3, ALDH2, ALK, ALX4, AMER1, APC, AR, ARHGAP26, ARHGEF12, ARID1A, ARID1B, ARID2, ARID3A, ARID3B, ARID4A, ARID4B, ARID5A, ARID5B, ARNT, ASCC1, ASF1A, ASH1L, ASPSCR1, ASXL1, ATF1, ATF2, ATIC, ATM, ATR, ATRX, AURKA, AURKB, AURKC, AXIN2, BAP1, BARD1, BCL10, BCL11A, BCL11B, BCL2, BCL3, BCL6, BCL7A, BCL9, BCOR, BCR, BIRC3, BIVM-ERCC5, BLID, BLM, BMPR1A, BRAF, BRCA1, BRCA2, BRD3, BRD4, BRIP1, BTG1, BUB1B, CANT1, CARD11, CARM1, CARS1, CBFA2T3, CBFB, CBL, CBLB, CBLC, CCDC6, CCNB1IP1, CCND1, CCND2, CCND3, CCNE1, CD274, CD74, CD79A, CD79B, CDC73, CDH1, CDH11, CDH2, CDH6, CDK12, CDK2AP2, CDK4, CDK6, CDK8, CDKN1A, CDKN1B, CDKN2A, CDKN2B, CDKN2C, CDKN2D, CDX2, CDYL, CEBPA, CEP43, CHCHD7, CHD5, CHD6, CHEK1, CHEK2, CHI3L1, CHIC2, CHN1, CIC, CIITA, CLCN6, CLP1, CLTC, CLTCL1, CMC4, CNBP, CNTRL, COL17A1, COL1A1, COL2A1, COX6C, CREB1, CREB3L1, CREB3L2, CREBBP, CRKL, CRLF2, CRTC1, CRTC3, CSF1R, CTNNB1, CYLD, CYP1B1, CYP21A2, DAXX, DDB2, DDIT3, DDX10, DDX5, DDX6, DEK, DICER1, DNMT1, DNMT3A, DNMT3B, DOT1L, DUX4, DZIP3, EBF1, EGFR, EHMT2, EIF2AK1, EIF4A2, ELAC1, ELAC2, ELF4, ELK4, ELL, ELN, EML4, EP300, EPCAM, EPHA10, EPHA3, EPHA5, EPHA6, EPHB1, EPHB6, EPS15, ERBB2, ERBB3, ERBB4, ERC1, ERCC1, ERCC2, ERCC3, ERCC4, ERCC5, ERG, ESCO1, ESCO2, ETV1, ETV4, ETV5, ETV6, EWSR1, EXT1, EXT2, EZH2, FAM131B, FANCA, FANCB, FANCC, FANCD2, FANCE, FANCF, FANCG, FANCI, FAS, FBXO11, FBXW7, FCGR2A, FCGR2B, FCGR2C, FCRL4, FEV, FGF23, FGFR1, FGFR2, FGFR3, FGFR4, FH, FHIT, FHL1, FIP1L1, FKBP1B, FKBP9, FLCN, FLI1, FLT1, FLT3, FLT4, FNBP1, FNDC1, FOLR1, FOLR3, FOXC1, FOXD2, FOXD4, FOXJ2, FOXL2, FOXO1, FOXO3, FOXO4, FOXP1, FOXS1, FRMPD3, FSTL3, FUBP1, FUS, FZR1, GALNT3, GARIN3, GAS7, GATA1, GATA2, GATA3, GBGT1, GFAP, GIGYF2, GLI1, GLI2, GLI3, GLMN, GMPS, GNA11, GNAQ, GNAS, GOLGA5, GOPC, GPC3, GPHN, GSTM1, GSTM5, GUCY1A2, H3-3A, H4C12, H4C5, H4C8, H4C9, HAS1, HAT1, HDAC1, HDAC10, HDAC11, HDAC2, HDAC3, HDAC4, HDAC5, HDAC6, HDAC7, HDAC8, HDAC9, HECW1, HERPUD1, HEY1, HIF1A, HIP1, HIP1R, HK2, HLF, HLX, HMGA1, HMGA2, HNF1A, HNRNPA2B1, HNRNPM, HOOK3, HOXA11, HOXA13, HOXA9, HOXC11, HOXC13, HOXD1, HOXD11, HOXD13, HRAS, HSD17B3, HSD3B1, HSD3B2, HSP90AA1, HSP90AB1, IBA57, IDH1, IDH2, IER5L, IFI30, IGF1R, IKBKE, IKZF1, IL12RB1, IL2, IL21R, IL6ST, IL7R, IRF2BPL, IRF4, ITK, ITPRIPL2, JAK1, JAK2, JAK3, JARID2, JAZF1, JUN, KAT14, KAT2A, KAT2B, KAT5, KAT6A, KAT6B, KAT7, KAT8, KCNN3, KCP, KDM1A, KDM4A, KDM4C, KDM4D, KDM4E, KDM5A, KDM5B, KDM5C, KDM6A, KDM6B, KDR, KDSR, KEAP1, KIAA1549, KIF1A, KIF1B, KIT, KL, KLC1, KLF6, KLK1, KLK2, KLK3, KMT2A, KMT2B, KMT2C, KMT2D, KMT2E, KMT5A, KMT5B, KNL1, KPRP, KRAS, KRT14, KRT17, KTN1, LASP1, LCK, LCP1, LHFPL6, LIFR, LMO1, LMO2, LPP, LRP5, LRRFIP2, LTBP2, LTBP3, LYL1, MACF1, MAD2L1BP, MAD2L2, MAF, MAFA, MAFB, MALT1, MAML2, MAP2K1, MAP2K2, MAP2K4, MAP3K1, MAP3K15, MAP3K8, MAX, MBD2, MBTD1, MC1R, MCL1, MDM2, MDM4, MECOM, MED12, MED15, MEF2A, MEIKIN, MEIOSIN, MEN1, MET, MGMT, MITF, MKRN1, MLF1, MLH1, MLH3, MLLT1, MLLT10, MLLT11, MLLT3, MLLT6, MN1, MNX1, MPL, MRE11, MRPL52, MRTFA, MSH2, MSH3, MSH6, MSI2, MSN, MTCP1, MTOR, MTUS2, MUC1, MUC16, MUC3A, MUTYH, MYB, MYBL1, MYC, MYCL, MYCN, MYD88, MYH11, MYH14, MYH7B, MYH9, MYO15B, MYOC, MYSM1, NACA, NACA2, NACC2, NAV1, NAXE, NBN, NBPF26, NCKIPSD, NCOA1, NCOA2, NCOA3, NCOA4, NCOA6, NDRG1, NEK6, NF1, NF2, NFE2L2, NFIB, NFKB2, NIN, NKX1-2, NKX2-1, NKX2-2, NLK, NONO, NOTCH1, NOTCH2, NOTCH3, NOTCH4, NPM1, NR4A3, NRAS, NSD1, NSD2, NSD3, NTRK1, NTRK2, NTRK3, NUFIP2, NUMA1, NUMBL, NUP214, NUP62, NUP98, NUTM1, NUTM2A, NUTM2B, NUTM2D, NUTM2E, NUTM2F, NUTM2G, OLIG2, OMD, OPTN, P2RY8, PAFAH1B2, PAK1, PAK5, PALB2, PALLD, PANO1, PATZ1, PAX2, PAX3, PAX5, PAX6, PAX7, PAX8, PBRM1, PBX1, PCDHA10, PCDHA12, PCDHB8, PCM1, PCSK7, PDCD1LG2, PDE4DIP, PDGFB, PDGFRA, PDGFRB, PDHA2, PDPK1, PER1, PGAP3, PHF6, PHLDA1, PHLDB1, PHLPP1, PHOX2B, PICALM, PIK3CA, PIK3R1, PIM1, PKN1, PLAG1, PLEKHJ1, PLIN5, PLK1, PML, PMS1, PMS2, POLD1, POLE, POLG, POLH, POLR1G, POT1, POU2AF1, POU5F1, POU5F1B, POU6F2, PPARG, PPP2R1A, PRCC, PRDM1, PRDM16, PRF1, PRG4, PRKAR1A, PRKDC, PRM3, PRMT1, PRMT2, PRMT3, PRMT5, PRMT6, PRMT7, PRMT8, PRRX1, PSIP1, PTCH1, PTCH2, PTEN, PTK2, PTK2B, PTPN11, PTPRD, RABEP1, RAD51B, RAD51C, RAD51D, RAF1, RALGDS, RALY, RANBP17, RAP1GDS1, RARA, RB1, RBM15, RECQL4, REL, RELA, RET, RFX1, RGL4, RHOH, RICTOR, RMI2, RNASEL, RNF168, RNF2, RNF20, ROS1, RPL22, RPN1, RPS6KA3, RPS6KA5, RPTOR, RRM1, RTEL1, RUNX1, RUNX1T1, RUNX2, SARDH, SATB1, SBDS, SBK2, SCAF4, SCYGR1, SCYGR2, SCYGR3, SCYGR7, SCYGR8, SDHAF2, SDHB, SDHC, SDHD, SEPTIN5, SEPTIN6, SEPTIN9, SET, SETD1A, SETD1B, SETD2, SETD3, SETD4, SETD5, SETD6, SETD7, SETDB1, SETDB2, SETSIP, SF3B1, SF3B2, SFPQ, SH3GL1, SHCBP1, SIRT1, SIX5, SKOR2, SLC16A2, SLC30A4, SLC45A3, SLC7A6OS, SLX4, SMAD2, SMAD3, SMAD4, SMARCA4, SMARCB1, SMO, SMYD3, SNX29, SOCS1, SOX1, SOX2, SPECC1, SPEN, SPRTN, SRC, SRD5A2, SRGAP3, SRP14, SRSF2, SRSF3, SRSF4, SS18, SS18L1, SSX1, SSX2, SSX4, SSX5, SSX7, STAT3, STIL, STK11, STX11, STXBP2, SUFU, SUV39H1, SUZ12, SYK, TAF15, TAL1, TAL2, TAS2R1, TBC1D26, TBC1D28, TBX1, TCEA1, TCF12, TCF3, TCF4, TCF7L2, TCL1A, TECPR2, TENT5C, TERT, TESPA1, TET1, TET2, TEX13A, TFE3, TFEB, TFG, TFPT, TFRC, TGFBR2, TGFBR3L, THBS1, THRAP3, TLX1, TLX3, TMEM127, TMPRSS2, TNFAIP3, TNFRSF14, TNFRSF17, TNRC6A, TOP1, TOP1MT, TOP2A, TP53, TPCN2, TPM3, TPM4, TPR, TRIM24, TRIM27, TRIM33, TRIP11, TSC1, TSC2, TSHR, TTL, TTLL11, TYK2, U2AF1, UBE2A, UBE2B, UNC13D, USP16, USP21, USP22, USP32, USP6, UTY, UVSSA, VHL, VTI1A, WAS, WDR36, WDR90, WIF1, WRN, WT1, XPA, XPC, XPO1, XRCC2, XRCC3, XRCC4, YAP1, YWHAE, YY1AP1, ZBTB16, ZC3H10, ZC3H4, ZFP36L2, ZMYM2, ZMYM5, ZNF276, ZNF283, ZNF331, ZNF384, ZNF521, ZNF546, ZNF568, ZNF571, ZNF668, ZNF717, ZNF790, ZRSR2
Column: 40478_2025_2180_MOESM2_ESM.csv--Gene

Genes (566): A2M, ABCC9, ABI1, ACAA2, ACAT1, ACSL1, ACSL5, ACTR3B, ACVR2A, ADAMDEC1, ADAMTS16, ADAMTSL1, ADAT3, ADGRG6, ADH1B, AFAP1L1, AGA, AGPS, AGR3, AHNAK2, AKAP13, ALDH1L1, ALG10B, ALG9, AMOT, ANGPTL6, ANK2, ANKIB1, ANKLE2, ANKRD34B, ANKRD49, AOAH, APAF1, APC2, AQP2, ARFGEF1, ARHGAP24, ARHGAP42, ARHGAP45, ARHGDIA, ARHGEF2, ARID5A, ARIH1, ARMH4, ASPHD1, ATAD5, ATF5, ATG2B, ATM, ATN1, ATP5MC1, ATP6V1C2, ATP6V1D, ATXN2, ATXN7L3, B3GAT3, B3GLCT, B4GALNT4, BAHD1, BARD1, BCAN, BICRA, BPIFB2, BPTF, BRCA1, BRMS1L, BRSK1, BUB1B, C4BPA, C8orf76, CABP4, CACNA1A, CACNA1H, CACNA2D1, CADM1, CAMK2D, CAMLG, CAMSAP3, CAP1, CAPZA2, CARF, CARMIL1, CASP2, CASP5, CCDC136, CCDC138, CCDC15, CCDC154, CCDC7, CCDC88B, CCDC90B, CCKBR, CCNI, CCPG1, CD160, CDC23, CDKN2A, CEACAM1, CEBPZ, CELSR2, CEMIP2, CENPQ, CEP290, CEP78, CFAP221, CFAP47, CHD1, CHD1L, CHD7, CHERP, CHST8, CLASRP, CLCN1, CLDN24, CLPB, CNBD1, CNNM3, CNOT9, COL14A1, COL15A1, COL22A1, COL4A1, COL4A5, COL5A3, COL6A3, COL9A1, COPA, COPS2, CPA1, CPD, CR1, CRACR2B, CRADD, CREBBP, CREBRF, CSMD3, CSN1S1, CST9, CTNNA2, CUBN, CUL2, CWF19L2, CYP20A1, DAB2IP, DACT3, DCHS1, DCUN1D2, DDX18, DENND1C, DENND4A, DENND5B, DEPDC5, DHX37, DIAPH3, DMXL1, DNAH11, DNAH12, DNAJC10, DNHD1, DOCK10, DOP1A, DPH1, DPY19L2, DVL1, DYNC1H1, E2F4, EAF2, EFCAB11, EFCAB6, EFS, EHD3, EIF3A, EIF3J, ELFN2, EML5, EPHA10, EPHB3, EPHB4, EPPK1, ESF1, ESYT1, EXOC1, EYA3, F2RL3, F5, FAM222A, FAM53C, FAM91A1, FANK1, FAP, FAT2, FBN1, FBRSL1, FFAR3, FGFBP1, FIP1L1, FLG, FREM2, FRYL, FSIP1, FUBP1, FZD2, GABRA5, GABRG2, GAK, GALNT13, GALNT7, GAS2L2, GKAP1, GLG1, GLS, GLYATL1, GMCL1, GNMT, GPHB5, GPR137C, GPR151, GPR176, GPR6, GRB7, GRM3, GSE1, GSTA2, GUSB, H1-4, HCFC1, HELZ2, HERPUD1, HIPK3, HNF4G, HOOK1, HS6ST1, HSPA4L, HSPG2, IARS2, IFI44, IGF2R, IGSF9B, IL33R, IL7R, IMPACT, INMT, INPP5A, INTS1, INTS2, INTS7, IRS4, IRX5, ITFG1, JAK1, KATNAL1, KCNH5, KCNJ18, KIF13A, KIF26A, KIF2A, KIF5B, KIN, KIRREL1, KLHL7, KNDC1, KRT35, KRT9, LAMA2, LAMA3, LAMB4, LARP1B, LCP1, LGI4, LMBR1, LOXHD1, LRBA, LRCH2, LRFN3, LRIG3, LRP1B, LRTM3, LYST, MACF1, MAGOHB, MAN2A2, MAP3K4, MAPK8IP3, MCF2L, MED12, MED13L, MED14, MED25, MED31, MEGF10, MEIOC, MEIS3, MGAT4A, MICAL1, MIPOL1, MISP, MLH1, MRPS35, MT-CO3, MT-ND5, MTMR2, MTMR3, MTMR7, MTO1, MTX1, MYBL1, MYH6, MYH7, MYRF, NAA35, NCAPG, NCKAP1, NCOA2, NCOR2, NEB, NEDD1, NEO1, NETO2, NKD1, NLRC3, NLRP9, NME5, NOS3, NPAS3, NPC1, NPFFR2, NRF1, NRXN3, NUP214, ODR4, OLIG3, OPA1, OR1N2, OR4D5, OR51M1, OR52I1, OR7A10, OTOP3, OXCT1, P4HA3, PAN2, PAX1, PAX4, PBRM1, PCDH15, PCDHGA2, PCDHGB2, PCDHGC4, PCM1, PDE3A, PDE8A, PDLIM2, PDS5B, PEAR1, PEG10, PEG3, PELI1, PEX11A, PGAP1, PGAP4, PGBD1, PGK2, PGR, PHGR1, PHTF2, PHYH, PIGK, PIK3C3, PIK3CA, PIK3R1, PITPNM1, PKHD1, PLA2G3, PLAA, PLEKHA6, PLXNA3, PLXNB3, PNISR, PNPT1, POLA1, POLD3, POLR2F, POR, PPARGC1A, PPFIA4, PPP2R5A, PPP4R3C, PRADC1, PRDM11, PREB, PREPL, PRKD1, PRKD3, PRPF40A, PSMD13, PSMD6, PTCHD4, PTP4A1, PUS1, PXDN, RAB11FIP5, RAB33B, RAD54B, RAI1, RALGAPB, RALGDS, RANBP2, RARB, RASA1, RASEF, RAVER1, RBM23, RBM3, RC3H1, RCOR1, REG1B, REG3A, RELN, REV3L, RFX7, RHCE, RICTOR, RIPK4, RNF133, RNF152, RNF213, RPL13A, RPS14, RREB1, RUSC2, RUVBL1, SCAMP1, SENP1, SERPIND1, SFT2D2, SFXN1, SH2B1, SHMT2, SIGLEC1, SIX3, SKIC3, SKP2, SLC17A3, SLC25A19, SLC25A45, SLC26A5, SLC2A7, SLC30A3, SLC37A1, SLC38A12, SLC46A2, SLC60A2, SLFN14, SLK, SMARCAD1, SMCHD1, SMYD3, SORBS2, SOWAHA, SPAG16, SPAG5, SPOP, SPTBN1, SRF, SSX5, STAM2, STAU2, STC2, STK33, STK38L, STUB1, STXBP1, STXBP5, STYX, SULT6B1, SUMF1, SV2A, SYNE1, SZT2, TAF1L, TANC2, TANK, TAPT1, TBC1D8, TBCK, TECTA, TEDC1, TGFBR1, THADA, TIMP3, TLL2, TLR10, TMC3, TMEM200A, TMEM229B, TNRC6C, TP53, TPMT, TPTE2, TRAFD1, TRAPPC11, TRAPPC8, TRIP11, TRPM3, TRPM7, TRPV2, TSC2, TSPAN10, TTC13, TTC14, TTC21B, TTC29, TTN, TUT7, U2AF2, UBA3, UBB, UBE2S, UBR2, UBR5, UGDH, UNC80, USP17L1, USP31, USP35, USP42, USP6, UTP20, VASH1, VIM, VPS13B, VPS36, VSIG10L, VWA3B, VWA5B1, VWA8, WASF3, WASHC2C, WDR17, WDR25, WNT5B, XPOT, YTHDC2, YTHDF3, YWHAG, ZBED5, ZBTB7C, ZCCHC4, ZFAND1, ZFC3H1, ZFHX3, ZFPM1, ZFYVE26, ZNF106, ZNF200, ZNF285, ZNF300, ZNF331, ZNF449, ZNF541, ZNF614, ZNF641, ZNF668, ZNF710, ZNF784, ZNF84
Column: 40478_2025_2180_MOESM3_ESM.csv--Hugo_Symbol; 40478_2025_2180_MOESM3_ESM.csv--SYMBOL

Genes (563): A2M, ABCC9, ABI1, ACAA2, ACAT1, ACSL1, ACSL5, ACTR3B, ACVR2A, ADAMDEC1, ADAMTS16, ADAMTSL1, ADAT3, ADGRG6, ADH1B, AFAP1L1, AGA, AGPS, AGR3, AHNAK2, AKAP13, ALDH1L1, ALG10B, ALG9, AMOT, ANGPTL6, ANK2, ANKIB1, ANKLE2, ANKRD34B, ANKRD49, AOAH, APAF1, APC2, AQP2, ARFGEF1, ARHGAP24, ARHGAP42, ARHGAP45, ARHGDIA, ARHGEF2, ARID5A, ARIH1, ARMH4, ASPHD1, ATAD5, ATF5, ATG2B, ATM, ATN1, ATP5MC1, ATP6V1C2, ATP6V1D, ATXN2, ATXN7L3, B3GAT3, B3GLCT, B4GALNT4, BAHD1, BARD1, BCAN, BICRA, BPIFB2, BPTF, BRCA1, BRMS1L, BRSK1, BUB1B, C4BPA, C8orf76, CABP4, CACNA1A, CACNA1H, CACNA2D1, CADM1, CAMK2D, CAMLG, CAMSAP3, CAP1, CAPZA2, CARF, CARMIL1, CASP2, CASP5, CCDC136, CCDC138, CCDC15, CCDC154, CCDC7, CCDC88B, CCDC90B, CCKBR, CCNI, CCPG1, CD160, CDC23, CDKN2A, CEACAM1, CEBPZ, CELSR2, CEMIP2, CENPQ, CEP290, CEP78, CFAP221, CFAP47, CHD1, CHD1L, CHD7, CHERP, CHST8, CLASRP, CLCN1, CLDN24, CLPB, CNBD1, CNNM3, CNOT9, COL14A1, COL15A1, COL22A1, COL4A1, COL4A5, COL5A3, COL6A3, COL9A1, COPA, COPS2, CPA1, CPD, CR1, CRACR2B, CRADD, CREBBP, CREBRF, CSMD3, CSN1S1, CST9, CTNNA2, CUBN, CUL2, CWF19L2, CYP20A1, DAB2IP, DACT3, DCHS1, DCUN1D2, DDX18, DENND1C, DENND4A, DENND5B, DEPDC5, DHX37, DIAPH3, DMXL1, DNAH11, DNAH12, DNAJC10, DNHD1, DOCK10, DOP1A, DPH1, DPY19L2, DVL1, DYNC1H1, E2F4, EAF2, EFCAB11, EFCAB6, EFS, EHD3, EIF3A, EIF3J, ELFN2, EML5, EPHA10, EPHB3, EPHB4, EPPK1, ESF1, ESYT1, EXOC1, EYA3, F2RL3, F5, FAM222A, FAM53C, FAM91A1, FANK1, FAP, FAT2, FBN1, FBRSL1, FFAR3, FGFBP1, FIP1L1, FLG, FREM2, FRYL, FSIP1, FUBP1, FZD2, GABRA5, GABRG2, GAK, GALNT13, GALNT7, GAS2L2, GKAP1, GLG1, GLS, GLYATL1, GMCL1, GNMT, GPHB5, GPR137C, GPR151, GPR176, GPR6, GRB7, GRM3, GSE1, GSTA2, GUSB, H1-4, HCFC1, HELZ2, HERPUD1, HIPK3, HNF4G, HOOK1, HS6ST1, HSPA4L, HSPG2, IARS2, IFI44, IGF2R, IGSF9B, IL33R, IL7R, IMPACT, INMT, INPP5A, INTS1, INTS2, INTS7, IRS4, IRX5, ITFG1, JAK1, KATNAL1, KCNH5, KCNJ18, KIF13A, KIF26A, KIF2A, KIF5B, KIN, KIRREL1, KLHL7, KNDC1, KRT35, KRT9, LAMA2, LAMA3, LAMB4, LARP1B, LCP1, LGI4, LMBR1, LOXHD1, LRBA, LRCH2, LRFN3, LRIG3, LRP1B, LRTM3, LYST, MACF1, MAGOHB, MAN2A2, MAP3K4, MAPK8IP3, MCF2L, MED12, MED13L, MED14, MED25, MED31, MEGF10, MEIOC, MEIS3, MGAT4A, MICAL1, MIPOL1, MISP, MLH1, MRPS35, MTMR2, MTMR3, MTMR7, MTO1, MTX1, MYBL1, MYH6, MYH7, MYRF, NAA35, NCAPG, NCKAP1, NCOA2, NEB, NEDD1, NEO1, NETO2, NKD1, NLRC3, NLRP9, NME5, NOS3, NPAS3, NPC1, NPFFR2, NRF1, NRXN3, NUP214, ODR4, OLIG3, OPA1, OR1N2, OR4D5, OR51M1, OR52I1, OR7A10, OTOP3, OXCT1, P4HA3, PAN2, PAX1, PAX4, PBRM1, PCDH15, PCDHGA2, PCDHGB2, PCDHGC4, PCM1, PDE3A, PDE8A, PDLIM2, PDS5B, PEAR1, PEG10, PEG3, PELI1, PEX11A, PGAP1, PGAP4, PGBD1, PGK2, PGR, PHGR1, PHTF2, PHYH, PIGK, PIK3C3, PIK3CA, PIK3R1, PITPNM1, PKHD1, PLA2G3, PLAA, PLEKHA6, PLXNA3, PLXNB3, PNISR, PNPT1, POLA1, POLD3, POLR2F, POR, PPARGC1A, PPFIA4, PPP2R5A, PPP4R3C, PRADC1, PRDM11, PREB, PREPL, PRKD1, PRKD3, PRPF40A, PSMD13, PSMD6, PTCHD4, PTP4A1, PUS1, PXDN, RAB11FIP5, RAB33B, RAD54B, RAI1, RALGAPB, RALGDS, RANBP2, RARB, RASA1, RASEF, RAVER1, RBM23, RBM3, RC3H1, RCOR1, REG1B, REG3A, RELN, REV3L, RFX7, RHCE, RICTOR, RIPK4, RNF133, RNF152, RNF213, RPL13A, RPS14, RREB1, RUSC2, RUVBL1, SCAMP1, SENP1, SERPIND1, SFT2D2, SFXN1, SH2B1, SHMT2, SIGLEC1, SIX3, SKIC3, SKP2, SLC17A3, SLC25A19, SLC25A45, SLC26A5, SLC2A7, SLC30A3, SLC37A1, SLC38A12, SLC46A2, SLC60A2, SLFN14, SLK, SMARCAD1, SMCHD1, SMYD3, SORBS2, SOWAHA, SPAG16, SPAG5, SPOP, SPTBN1, SRF, SSX5, STAM2, STAU2, STC2, STK33, STK38L, STUB1, STXBP1, STXBP5, STYX, SULT6B1, SUMF1, SV2A, SYNE1, SZT2, TAF1L, TANC2, TANK, TAPT1, TBC1D8, TBCK, TECTA, TEDC1, TGFBR1, THADA, TIMP3, TLL2, TLR10, TMC3, TMEM200A, TMEM229B, TNRC6C, TP53, TPMT, TPTE2, TRAFD1, TRAPPC11, TRAPPC8, TRIP11, TRPM3, TRPM7, TRPV2, TSC2, TSPAN10, TTC13, TTC14, TTC21B, TTC29, TTN, TUT7, U2AF2, UBA3, UBB, UBE2S, UBR2, UBR5, UGDH, UNC80, USP17L1, USP31, USP35, USP42, USP6, UTP20, VASH1, VIM, VPS13B, VPS36, VSIG10L, VWA3B, VWA5B1, VWA8, WASF3, WASHC2C, WDR17, WDR25, WNT5B, XPOT, YTHDC2, YTHDF3, YWHAG, ZBED5, ZBTB7C, ZCCHC4, ZFAND1, ZFC3H1, ZFHX3, ZFPM1, ZFYVE26, ZNF106, ZNF200, ZNF285, ZNF300, ZNF331, ZNF449, ZNF541, ZNF614, ZNF641, ZNF668, ZNF710, ZNF784, ZNF84
Column: 40478_2025_2180_MOESM3_ESM.csv--Gene

Genes (565): A2M, ABCC9, ABI1, ACAA2, ACAT1, ACSL1, ACSL5, ACTR3B, ACVR2A, ADAMDEC1, ADAMTS16, ADAMTSL1, ADAT3, ADGRG6, ADH1B, AFAP1L1, AGA, AGPS, AGR3, AHNAK2, AKAP13, ALDH1L1, ALG10B, ALG9, AMOT, ANGPTL6, ANK2, ANKIB1, ANKLE2, ANKRD34B, ANKRD49, AOAH, APAF1, APC2, AQP2, ARFGEF1, ARHGAP24, ARHGAP42, ARHGAP45, ARHGDIA, ARHGEF2, ARID5A, ARIH1, ARMH4, ASPHD1, ATAD5, ATF5, ATG2B, ATM, ATN1, ATP5MC1, ATP6V1C2, ATP6V1D, ATXN2, ATXN7L3, B3GAT3, B3GLCT, B4GALNT4, BAHD1, BARD1, BCAN, BICRA, BPIFB2, BPTF, BRCA1, BRMS1L, BRSK1, BUB1B, C4BPA, C8orf76, CABP4, CACNA1A, CACNA1H, CACNA2D1, CADM1, CAMK2D, CAMLG, CAMSAP3, CAP1, CAPZA2, CARF, CARMIL1, CASP2, CASP5, CCDC136, CCDC138, CCDC15, CCDC154, CCDC7, CCDC88B, CCDC90B, CCKBR, CCNI, CCPG1, CD160, CDC23, CDKN2A, CEACAM1, CEBPZ, CELSR2, CEMIP2, CENPQ, CEP290, CEP78, CFAP221, CFAP47, CHD1, CHD1L, CHD7, CHERP, CHST8, CLASRP, CLCN1, CLDN24, CLPB, CNBD1, CNNM3, CNOT9, COL14A1, COL15A1, COL22A1, COL4A1, COL4A5, COL5A3, COL6A3, COL9A1, COPA, COPS2, CPA1, CPD, CR1, CRACR2B, CRADD, CREBBP, CREBRF, CSMD3, CSN1S1, CST9, CTNNA2, CUBN, CUL2, CWF19L2, CYP20A1, DAB2IP, DACT3, DCHS1, DCUN1D2, DDX18, DENND1C, DENND4A, DENND5B, DEPDC5, DHX37, DIAPH3, DMXL1, DNAH11, DNAH12, DNAJC10, DNHD1, DOCK10, DOP1A, DPH1, DPY19L2, DVL1, DYNC1H1, E2F4, EAF2, EFCAB11, EFCAB6, EFS, EHD3, EIF3A, EIF3J, ELFN2, EML5, EPHA10, EPHB3, EPHB4, EPPK1, ESF1, ESYT1, EXOC1, EYA3, F2RL3, F5, FAM222A, FAM53C, FAM91A1, FANK1, FAP, FAT2, FBN1, FBRSL1, FFAR3, FGFBP1, FIP1L1, FLG, FREM2, FRYL, FSIP1, FUBP1, FZD2, GABRA5, GABRG2, GAK, GALNT13, GALNT7, GAS2L2, GKAP1, GLG1, GLS, GLYATL1, GMCL1, GNMT, GPHB5, GPR137C, GPR151, GPR176, GPR6, GRB7, GRM3, GSE1, GSTA2, GUSB, H1-4, HCFC1, HELZ2, HERPUD1, HIPK3, HNF4G, HOOK1, HS6ST1, HSPA4L, HSPG2, IARS2, IFI44, IGF2R, IGSF9B, IL33R, IL7R, IMPACT, INMT, INPP5A, INTS1, INTS2, INTS7, IRS4, IRX5, ITFG1, JAK1, KATNAL1, KCNH5, KCNJ18, KIF13A, KIF26A, KIF2A, KIF5B, KIN, KIRREL1, KLHL7, KNDC1, KRT35, KRT9, LAMA2, LAMA3, LAMB4, LARP1B, LCP1, LGI4, LMBR1, LOXHD1, LRBA, LRCH2, LRFN3, LRIG3, LRP1B, LRTM3, LYST, MACF1, MAGOHB, MAN2A2, MAP3K4, MAPK8IP3, MCF2L, MED12, MED13L, MED14, MED25, MED31, MEGF10, MEIOC, MEIS3, MGAT4A, MICAL1, MIPOL1, MISP, MLH1, MRPS35, MT-CO3, MT-ND5, MTMR2, MTMR3, MTMR7, MTO1, MTX1, MYBL1, MYH6, MYH7, MYRF, NAA35, NCAPG, NCKAP1, NCOA2, NEB, NEDD1, NEO1, NETO2, NKD1, NLRC3, NLRP9, NME5, NOS3, NPAS3, NPC1, NPFFR2, NRF1, NRXN3, NUP214, ODR4, OLIG3, OPA1, OR1N2, OR4D5, OR51M1, OR52I1, OR7A10, OTOP3, OXCT1, P4HA3, PAN2, PAX1, PAX4, PBRM1, PCDH15, PCDHGA2, PCDHGB2, PCDHGC4, PCM1, PDE3A, PDE8A, PDLIM2, PDS5B, PEAR1, PEG10, PEG3, PELI1, PEX11A, PGAP1, PGAP4, PGBD1, PGK2, PGR, PHGR1, PHTF2, PHYH, PIGK, PIK3C3, PIK3CA, PIK3R1, PITPNM1, PKHD1, PLA2G3, PLAA, PLEKHA6, PLXNA3, PLXNB3, PNISR, PNPT1, POLA1, POLD3, POLR2F, POR, PPARGC1A, PPFIA4, PPP2R5A, PPP4R3C, PRADC1, PRDM11, PREB, PREPL, PRKD1, PRKD3, PRPF40A, PSMD13, PSMD6, PTCHD4, PTP4A1, PUS1, PXDN, RAB11FIP5, RAB33B, RAD54B, RAI1, RALGAPB, RALGDS, RANBP2, RARB, RASA1, RASEF, RAVER1, RBM23, RBM3, RC3H1, RCOR1, REG1B, REG3A, RELN, REV3L, RFX7, RHCE, RICTOR, RIPK4, RNF133, RNF152, RNF213, RPL13A, RPS14, RREB1, RUSC2, RUVBL1, SCAMP1, SENP1, SERPIND1, SFT2D2, SFXN1, SH2B1, SHMT2, SIGLEC1, SIX3, SKIC3, SKP2, SLC17A3, SLC25A19, SLC25A45, SLC26A5, SLC2A7, SLC30A3, SLC37A1, SLC38A12, SLC46A2, SLC60A2, SLFN14, SLK, SMARCAD1, SMCHD1, SMYD3, SORBS2, SOWAHA, SPAG16, SPAG5, SPOP, SPTBN1, SRF, SSX5, STAM2, STAU2, STC2, STK33, STK38L, STUB1, STXBP1, STXBP5, STYX, SULT6B1, SUMF1, SV2A, SYNE1, SZT2, TAF1L, TANC2, TANK, TAPT1, TBC1D8, TBCK, TECTA, TEDC1, TGFBR1, THADA, TIMP3, TLL2, TLR10, TMC3, TMEM200A, TMEM229B, TNRC6C, TP53, TPMT, TPTE2, TRAFD1, TRAPPC11, TRAPPC8, TRIP11, TRPM3, TRPM7, TRPV2, TSC2, TSPAN10, TTC13, TTC14, TTC21B, TTC29, TTN, TUT7, U2AF2, UBA3, UBB, UBE2S, UBR2, UBR5, UGDH, UNC80, USP17L1, USP31, USP35, USP42, USP6, UTP20, VASH1, VIM, VPS13B, VPS36, VSIG10L, VWA3B, VWA5B1, VWA8, WASF3, WASHC2C, WDR17, WDR25, WNT5B, XPOT, YTHDC2, YTHDF3, YWHAG, ZBED5, ZBTB7C, ZCCHC4, ZFAND1, ZFC3H1, ZFHX3, ZFPM1, ZFYVE26, ZNF106, ZNF200, ZNF285, ZNF300, ZNF331, ZNF449, ZNF541, ZNF614, ZNF641, ZNF668, ZNF710, ZNF784, ZNF84
Column: 40478_2025_2180_MOESM3_ESM.csv--HGNC_ID

Paper: PMC12831397
